Paper: PMC11985509 (part 3 of 3)
Gene lists read by software from the paper's tables and supplementary files (Rummagene). Names were converted to human gene symbols, whatever the organism studied; row order is not kept.

Column: 41467_2025_58704_MOESM9_ESM.xlsx-Fig_S6-Unnamed_1; 41467_2025_58704_MOESM9_ESM.xlsx-Fig_S6-Unnamed_6; 41467_2025_58704_MOESM9_ESM.xlsx-Fig_S6-Unnamed_14; 41467_2025_58704_MOESM9_ESM.xlsx-Fig_S6-Unnamed_22
Genes (5): NKIRAS2, TRAFD1, MAPKAPK3, MTDH, ZNF787
